Paper: PMC2996404 (part 1 of 2)
Gene lists read by software from the paper's tables and supplementary files (Rummagene). Names were converted to human gene symbols, whatever the organism studied; row order is not kept.

Column: 1471-2148-10-346-S7.XLS-Table_S4-Target_gene
Caption: function. In the human genome, 1,835 target genes are predicted by both PITA [41] (1**7**)  Additional file 7Targets, conserved sites and poorly conserved sites of miR-1302 predicted by TargetScan. 2,055 targets, with a total of 94 conserved sites and 2,334 poorly conserved sites predicted by TargetScan are listed  Click here for file
Genes (1983): AACS, AAK1, ABCB9, ABCC1, ABHD2, ABHD4, ABI1, ABI3, ABL2, ABTB1, ACADVL, ACMSD, ACP5, ACSF3, ACSL6, ACSM6, ACTL8, ACVR1C, ACVR2B, ADAM10, ADAM11, ADAMDEC1, ADAMTS17, ADAMTSL4, ADARB2, ADCYAP1, ADD3, ADGRG1, ADHFE1, ADI1, ADORA1, ADPRH, AEBP2, AFDN, AFF1, AFG3L2, AGPAT3, AGPAT5, AGRN, AGTR1, AGTRAP, AGXT, AHCYL2, AHRR, AKAP6, AKAP8, AKIRIN2, AKR1B10, AKT1, ALDH3A1, ALDH3A2, ALDH5A1, ALKBH1, ALOX15, ALPK3, AMER3, AMFR, ANAPC2, ANGEL1, ANGPTL6, ANKFN1, ANKFY1, ANKRD22, ANKRD23, ANKRD34A, ANKRD42, ANKRD50, ANKRD52, ANKS1A, ANKS6, ANO6, ANO7, ANOS1, ANTXR1, AOC3, AP1G1, AP1G2, AP1M1, AP1S1, AP3M1, AP4M1, AP4S1, APBA2, APCDD1L, APH1A, APOA4, APOBEC3F, APOF, APOL1, APOL2, APOLD1, AQP2, AQP4, AQP6, AQP8, ARAP3, ARF3, ARFGEF2, ARHGAP19, ARHGAP26, ARHGAP27, ARHGAP28, ARHGAP29, ARHGAP35, ARHGAP42, ARHGDIG, ARHGEF12, ARHGEF16, ARHGEF18, ARHGEF7, ARID5B, ARIH2, ARK2C, ARL17A, ARL8A, ARMC6, ARMCX1, ARPP21, ARRB2, ARRDC4, ASAP2, ASB13, ASB16, ASB8, ASCC2, ASF1B, ASTN1, ATAD1, ATCAY, ATF3, ATG12, ATG16L1, ATG4D, ATG9A, ATM, ATP10B, ATP11B, ATP2B2, ATP2C1, ATP5MC3, ATP6V0A1, ATP6V1C1, ATP8A1, ATPAF1, ATRX, ATXN1, AVPR1B, AWAT2, AZI2, B3GALT5, B3GALT6, B4GALT1, BACE1, BAIAP2, BAK1, BAP1, BASP1, BBS7, BCL2, BCL6B, BCL7A, BCL9L, BCO2, BDH1, BEND4, BEST3, BET1, BICD2, BICRAL, BID, BIN3, BLCAP, BLNK, BLOC1S6, BLTP3A, BMP8A, BNC2, BNIP5, BOD1, BRD4, BRF1, BRWD1, BSDC1, BTBD9, BTLA, BTNL3, C10orf71, C11orf58, C14orf180, C18orf54, C19orf25, C1D, C1QTNF1, C1QTNF2, C1QTNF3, C1QTNF8, C1orf115, C1orf116, C1orf21, C2CD2L, C3orf18, C3orf52, C5orf24, C7orf57, C9orf72, CABCOCO1, CABLES2, CABP7, CACFD1, CACNA1C, CACNA1D, CACNA1E, CACNA2D2, CACNA2D4, CACNB1, CACNB2, CACNB3, CADM3, CADM4, CALB1, CALCOCO1, CALCOCO2, CALCRL, CALD1, CALHM1, CALHM2, CALM3, CALN1, CAMK2A, CAMK2G, CAMKV, CAPN3, CARD14, CARS1, CASKIN2, CASP9, CATSPERD, CATSPERG, CAVIN3, CAVIN4, CBARP, CBFA2T2, CBL, CBLN2, CBLN3, CBX2, CBX6, CBX7, CBY1, CC2D1B, CCDC117, CCDC125, CCDC24, CCDC25, CCDC32, CCDC62, CCDC69, CCDC88C, CCDC97, CCL22, CCM2L, CCN4, CCND1, CCNF, CCNI2, CCNJL, CCPG1, CCT3, CD164, CD1E, CD207, CD28, CD302, CD4, CD47, CD5, CD6, CD79A, CD83, CD84, CD8A, CD96, CD99L2, CDC16, CDC25B, CDC40, CDC42BPA, CDC42EP2, CDC6, CDCP1, CDCP2, CDIN1, CDIP1, CDK18, CDK19, CDK3, CDK5R1, CDK6, CDKL5, CDKN1A, CDKN1C, CDKN2D, CDO1, CDON, CDR2L, CDV3, CEACAM19, CEACAM7, CEBPG, CELF2, CELSR1, CENPO, CEP170B, CEP20, CEP44, CEP63, CEP97, CERS2, CERS6, CFAP410, CFAP65, CFAP91, CGNL1, CHAC1, CHD4, CHD5, CHD9, CHML, CHMP7, CHN2, CHST15, CHST6, CIAO1, CILP, CIMAP1D, CKM, CLCC1, CLCN6, CLDN19, CLEC12A, CLEC16A, CLEC2D, CLEC3A, CLIC4, CLIC5, CLIP3, CLN6, CLN8, CLRN1, CLSTN1, CLSTN2, CLTC, CMPK2, CMTM3, CMTM4, CNNM1, CNOT1, CNOT4, CNOT6, CNOT6L, CNP, CNPPD1, COL4A3, COL8A2, COPS8, COX19, CPAP, CPLX2, CPNE1, CPNE8, CPXM2, CRAMP1, CREB5, CREG1, CREG2, CRELD1, CRHR1, CRIP2, CRMP1, CRNKL1, CRY2, CRYAA, CSDC2, CSGALNACT2, CSK, CTBP2, CTDSP2, CTDSPL, CTNS, CTPS1, CTPS2, CTRL, CTSE, CTSK, CTTN, CUL4B, CUL5, CXCL16, CXCR5, CYB561A3, CYB5R3, CYLD, CYP11A1, CYP19A1, CYP1B1, CYP20A1, CYP2S1, CYREN, CYSLTR2, CYTH3, DAB2, DAG1, DAGLB, DAPP1, DBNL, DBT, DCAF7, DCAF8, DCLK3, DCP2, DCUN1D3, DDA1, DDB2, DDX11, DDX51, DDX52, DDX6, DELE1, DENND11, DENND1A, DENND4C, DGCR2, DHCR24, DHX32, DHX34, DIAPH2, DIS3, DISP2, DLC1, DMAC1, DMBX1, DMC1, DMD, DNAAF8, DNAAF9, DNAI1, DNAJC16, DNAJC22, DNAJC5, DNAJC5G, DNAL1, DND1, DNM3, DOCK3, DOCK5, DPF2, DPF3, DQX1, DRAM1, DRC4, DROSHA, DTX1, DTX3L, DTX4, DUSP28, DUSP3, DVL1, DYNC1I1, DZANK1, DZIP1, E2F2, E2F3, E2F6, ECE1, EDA, EDA2R, EDEM1, EDEM3, EDRF1, EEF2K, EEIG1, EEPD1, EFNB1, EFNB2, EGLN3, EGR3, EI24, EID2B, EIF4E3, EIF4EBP2, EIF4H, EIF5, ELFN2, ELMO1, EMCN, EMD, EMILIN3, EMX2, ENDOD1, ENO2, ENPP6, ENSA, ENTPD1, ENTPD6, EP400, EPB41L1, EPB41L5, EPG5, EPHB4, EPHX3, EPO, ERC1, ERC2, ERGIC1, ERLEC1, ERLIN2, ESR1, ESRRG, ETFDH, ETNK1, ETS2, ETV3L, ETV6, EXOC8, EXPH5, EXT1, EXT2, EZH1, F11R, F12, F5, FADD, FAF2, FAIM2, FAM107A, FAM120C, FAM131B, FAM167A, FAM168A, FAM177A1, FAM20B, FAM222A, FAM78A, FAM81A, FAM86B1, FAM89B, FAM8A1, FANCA, FANCM, FARSA, FAS, FASN, FAT3, FBN1, FBXO10, FBXO11, FBXO36, FBXO41, FBXO44, FBXO45, FBXW7, FBXW8, FCER1G, FCGR2A, FCGR2B, FCGR3A, FCGR3B, FCMR, FCRL5, FCRLA, FCSK, FER1L6, FERRY3, FEV, FGF2, FGFR2, FGFR3, FKBP4, FKBP9, FKTN, FLCN, FLOT2, FMNL2, FMO2, FNBP1, FNBP1L, FNDC4, FOXA2, FOXA3, FOXD2, FOXD3, FOXK1, FOXL2NB, FOXP1, FOXP3, FOXP4, FRMD4B, FRMD6, FRMD8, FRMPD2, FSCN1, FSTL1, FSTL3, FTO, FUNDC2, FURIN, FUT2, FUT4, FYN, FZD5, G6PD, GABRA4, GABRA5, GABRB3, GALNT17, GALNT6, GALNT7, GANC, GAS7, GATA2, GATA4, GATA5, GATAD2B, GATB, GATD3, GBP1, GBP3, GCC1, GCK, GCNT2, GCSAM, GCSAML, GDAP1, GDPD5, GET4, GFAP, GFPT2, GGA2, GGA3, GGT6, GID4, GIMAP8, GINS3, GIT2, GK2, GLB1L3, GLDN, GLI3, GLIS2, GLIS3, GLT1D1, GLUD1, GM2A, GMEB1, GMEB2, GMIP, GNAI2, GNAZ, GNB4, GNG12, GNL3L, GNPNAT1, GNS, GOLGA6A, GOLGA6B, GOLGA8A, GOLGA8B, GOLGA8G, GOLIM4, GOLPH3L, GOPC, GORASP1, GOT1, GPA33, GPATCH2, GPATCH2L, GPC4, GPD1L, GPR107, GPR153, GPR26, GPR37L1, GPR55, GPS2, GPT2, GRAMD1C, GRAMD2A, GRB2, GRIA3, GRID1, GRIK3, GRIN2B, GRINA, GRK3, GRM5, GRM6, GRM8, GRPEL2, GSG1, GSG1L, GSTCD, GSTM1, GSTM2, GTF2F1, GTF2IRD2, GTF2IRD2B, GUCA1C, GUCY2D, GZF1, H3-3B, H6PD, HACD3, HAPSTR1, HAUS6, HBP1, HCAR1, HCN3, HCN4, HDAC11, HDAC3, HDAC5, HDLBP, HECA, HEG1, HELZ, HEPHL1, HEYL, HFE, HGSNAT, HILPDA, HIP1, HIPK2, HLA-DQB1, HM13, HMGA1, HMGB3, HNRNPA3, HNRNPAB, HOMER2, HOMER3, HOXB3, HOXB5, HOXC5, HOXD3, HPCAL4, HPS1, HRH3, HRH4, HRNR, HSP90AB1, HSPBAP1, HTR3A, HUNK, HUWE1, HYAL3, IBA57, IBTK, ICA1L, ICMT, ICOSLG, IDI2, IDS, IFNGR2, IFT140, IGF1R, IGF2, IGF2BP1, IGSF1, IGSF11, IGSF9B, IKZF1, IL16, IL17RD, IL17REL, IL1RAPL1, IL1RN, IL2RA, IL6R, ILF3, ILRUN, INAVA, INPP5E, INPP5J, INVS, IPO9, IPPK, IQCE, IQCK, IQGAP1, IQGAP2, IRF2, ISG20L2, ISM2, ISY1, ITGA6, ITGA7, ITGAE, ITGB3, ITGB5, ITIH5, ITM2C, ITPRIP, IYD, JADE2, JAM3, JOSD1, JPH4, JRK, JUP, KANK4, KAT2A, KBTBD12, KCMF1, KCNA3, KCNAB2, KCNC1, KCNC4, KCNG4, KCNH8, KCNJ12, KCNJ15, KCNK5, KCNN1, KCNS1, KCNT1, KCTD12, KCTD21, KDELR2, KDELR3, KDM1B, KDM7A, KDR, KHNYN, KIAA0408, KIAA0930, KIAA1549, KIAA1549L, KIF13B, KIF1A, KIF1C, KIF5C, KIF6, KIFC1, KITLG, KLF13, KLHDC7A, KLHL21, KLHL3, KLHL4, KLHL42, KLHL6, KLK10, KLK13, KLK15, KLK2, KLK7, KLRG1, KLRK1, KPNA6, KRABD3, KREMEN1, KRR1, KRT1, KRT222, KRT4, KRT6A, KRT7, KRT72, KRT80, KRT82, KRTAP10-7, KRTAP5-6, KRTAP5-7, KRTAP9-4, KRTAP9-9, KSR2, KY, L3MBTL3, LARP4, LARS2, LCE2A, LCP1, LDAH, LDLRAD2, LDLRAD3, LDLRAD4, LEMD2, LGALS9, LGR4, LHFPL4, LHX6, LIAS, LIG4, LIMD1, LIMD2, LIN28A, LMBR1, LMF1, LMOD1, LONRF2, LOXL2, LOXL4, LPIN1, LPIN3, LPP, LRATD2, LRP6, LRRC10, LRRC15, LRRC27, LRRC58, LRRTM1, LSG1, LSM2, LSM4, LSMEM2, LTA, LUZP2, LUZP4, LVRN, LY75, LY9, LYNX1, LYPD6, LYRM2, LZIC, LZTR1, LZTS1, M1AP, MACROH2A2, MAEA, MAFB, MAFG, MAGEC2, MAGI3, MALL, MAMLD1, MAOA, MAP2K3, MAP2K4, MAP2K6, MAP3K12, MAP3K15, MAP3K2, MAP3K20, MAPK1, MAPK11, MAPK1IP1L, MAPK8IP1, MAPKAPK2, MAPKBP1, MAPT, MARK4, MAST3, MAT1A, MAVS, MAZ, MBD1, MBD3, MC2R, MCAM, MCC, MCCC2, MCFD2, MCM6, MCM8, MCMBP, MCRIP2, MDC1, MDGA1, MECP2, MED1, MED13, MED18, MED20, MED29, MEF2A, MEF2D, MEGF9, MEPCE, MESD, MEST, METTL16, METTL21A, METTL8, METTL9, MEX3A, MEX3C, MFAP4, MFN2, MFSD12, MGAT3, MGAT4A, MIDEAS, MIEF1, MIER3, MINDY3, MINK1, MIOX, MISP, MKI67, MKRN2, MLEC, MLPH, MLXIP, MMAB, MMP11, MMP24, MMP25, MMS22L, MN1, MOB3A, MOB3B, MOB3C, MOCS1, MOCS3, MON1B, MOSPD2, MPPED2, MPRIP, MPV17L2, MRAP2, MREG, MRGPRF, MRPL24, MRPL30, MRPL35, MRPS18A, MRPS25, MRTO4, MSN, MTARC1, MTERF4, MTF1, MTHFR, MTMR11, MTMR4, MTMR8, MTURN, MTX3, MXD1, MYF5, MYH14, MYH9, MYL9, MYO1A, MYO1D, MYOD1, MYOM3, MYOZ3, MYRF, MYT1, N4BP1, N4BP3, NACC1, NALF2, NANOS2, NAPA, NAPB, NAT10, NAT16, NAV2, NCALD, NCAN, NCBP1, NCBP3, NCOA1, NCOA4, NCSTN, NDOR1, NDRG2, NDRG4, NDUFC2, NECTIN1, NEGR1, NEO1, NEURL1, NEUROD2, NEXMIF, NFAM1, NFAT5, NFIX, NFKBIE, NFX1, NHERF4, NHLH1, NHLRC1, NIBAN1, NID1, NKAIN4, NKD1, NKD2, NKX2-5, NLGN4X, NLGN4Y, NME4, NMNAT2, NMNAT3, NMT1, NNAT, NOB1, NOL10, NOL12, NOL4L, NOTCH1, NOTCH2, NOVA2, NPC1L1, NPEPL1, NPHP1, NPHS2, NPTX1, NPTXR, NR2E3, NR3C2, NRF1, NRIP1, NRIP2, NRK, NSD2, NSFL1C, NSL1, NTN1, NTRK2, NUCB1, NUDCD3, NUDT16L1, NUGGC, NUMB, NUTM2D, NWD1, NXPH3, NXPH4, NYNRIN, OASL, ODF2, ODR4, OLFML2A, OLR1, ONECUT2, OPHN1, OPRK1, OSBP, OSBPL3, OSBPL7, OSGIN1, OSM, OTUB2, OTULIN, OXR1, OXSR1, OXTR, P2RY4, PA2G4, PACC1, PACS2, PADI4, PAG1, PAGR1, PAICS, PAIP1, PAIP2B, PALM2AKAP2, PAN2, PAQR7, PARN, PARVB, PAX2, PBX2, PC, PCBP4, PCDH10, PCDHA9, PCK2, PCMTD1, PCSK1, PCSK2, PCYT1A, PDAP1, PDCD1, PDCD6IP, PDE10A, PDE11A, PDE4A, PDHA1, PDK2, PDK3, PDLIM2, PDP2, PDPK1, PDS5B, PDXK, PEA15, PEAK1, PECR, PELI2, PER1, PEX26, PFDN1, PFKFB2, PGAP1, PGCKA1, PGM1, PGM2L1, PGPEP1, PHAF1, PHB1, PHC1, PHC2, PHC3, PHF2, PHF7, PHF8, PHKA1, PHKA2, PHLDA1, PHLPP1, PHOX2B, PI4K2A, PI4KA, PIAS3, PIK3R3, PIM3, PIN4, PIP4K2A, PISD, PITPNA, PITPNM2, PJA2, PKIG, PKM, PLA2G2F, PLA2G4F, PLAAT2, PLAGL2, PLD2, PLEC, PLEKHA2, PLEKHA6, PLEKHA7, PLEKHB1, PLEKHF2, PLEKHG1, PLEKHG2, PLEKHS1, PLIN4, PLPBP, PLPP6, PLSCR3, PLXNA4, PML, PNMA3, PNMA8A, PNMA8B, PODN, POGLUT1, POLR1H, POM121, POM121C, POMT2, POPDC1, POU4F1, PPARA, PPARD, PPFIA4, PPL, PPM1D, PPM1F, PPM1H, PPME1, PPP1R10, PPP1R13B, PPP1R16B, PPP1R17, PPP1R9A, PPP3R2, PPP6C, PPP6R1, PPTC7, PRADC1, PRAMEF12, PRAMEF8, PRAP1, PRCP, PRDM11, PRDM16, PRELP, PRIMA1, PRKAA2, PRKCA, PRKCE, PRKCG, PRKD1, PRMT6, PRMT8, PRPH2, PRRX1, PRTFDC1, PRUNE1, PRUNE2, PRX, PSD2, PSENEN, PSG1, PSMB9, PSMC4, PTBP3, PTCD3, PTGES2, PTGIS, PTGR3, PTGS1, PTK2B, PTPA, PTPN3, PTPRB, PTPRCAP, PTPRR, PTPRU, PUDP, PUM2, PURB, PUSL1, PVRIG, PYCR2, PYGM, PYY, QTRT2, RAB10, RAB11FIP4, RAB14, RAB15, RAB1B, RAB26, RAB29, RAB35, RAB37, RAB39B, RAB43, RAB8A, RABEP1, RABGAP1, RABGEF1, RAD23A, RAD51B, RAD9A, RAI14, RANBP10, RANGAP1, RAP1GAP2, RAPGEFL1, RAPH1, RARA, RASA4, RASGEF1A, RASL10A, RASL10B, RASSF4, RBKS, RBM15B, RBM33, RBP1, RBP5, RC3H1, RCAN3, RCC2, RCN1, RD3, RELT, REM1, RETNLB, RETREG2, REXO1, RFC1, RFNG, RFX2, RGS18, RGS7BP, RHAG, RHBDL1, RHO, RHOB, RHPN2, RIC3, RIMS1, RIMS3, RIMS4, RIPK4, RNASE4, RNF128, RNF144B, RNF180, RNF185, RNF216, RNF4, RNF44, RNF8, ROGDI, RORC, RPL28, RPL31, RPRD1B, RPS6KA2, RPS6KA3, RRAD, RSPO2, RTL10, RTL4, RTL8B, RTN3, RTN4RL1, RUFY3, RUSC1, RUSC2, S100A10, S100A7A, S1PR3, SACK1G, SALL2, SAMD12, SAMD9, SAPCD2, SARDH, SARM1, SBK1, SBNO2, SC5D, SCAMP5, SCARA3, SCARF2, SCD, SCN2B, SCN4B, SCN5A, SCRN1, SCUBE3, SDHC, SEC14L4, SEC62, SEL1L, SELENOI, SELENON, SELP, SEMA3E, SEMA4A, SEMA4G, SEMA5A, SENP1, SENP5, SEPSECS, SERBP1, SERPINB5, SERTAD2, SESN2, SETD2, SEZ6, SFT2D2, SFT2D3, SGCD, SGSH, SGTA, SH3BP2, SH3GL1, SH3PXD2A, SH3TC2, SHC4, SHISA5, SHPK, SIAH2, SIGLEC10, SIK2, SIN3B, SIRPA, SIRPB1, SIRT3, SIX4, SKP1, SLC10A1, SLC10A2, SLC12A6, SLC12A7, SLC12A8, SLC13A3, SLC13A5, SLC15A4, SLC16A2, SLC17A8, SLC18A1, SLC18A3, SLC19A3, SLC1A4, SLC22A12, SLC24A1, SLC24A3, SLC25A1, SLC25A10, SLC25A13, SLC25A17, SLC25A23, SLC25A42, SLC25A43, SLC26A2, SLC27A1, SLC28A1, SLC29A4, SLC2A10, SLC2A12, SLC2A2, SLC30A2, SLC30A8, SLC30A9, SLC31A1, SLC35E1, SLC35E3, SLC35F1, SLC35F6, SLC36A4, SLC37A3, SLC38A1, SLC38A10, SLC38A12, SLC38A2, SLC39A1, SLC39A13, SLC39A4, SLC43A3, SLC44A2, SLC4A4, SLC5A3, SLC5A7, SLC6A17, SLC7A5, SLC7A8, SLC8A2, SLC9A8, SLFN11, SLFN13, SLITRK3, SLITRK6, SLX4, SMAD2, SMAD4, SMAD5, SMAD7, SMC1A, SMCHD1, SMG1, SMG7, SMIM43, SMTNL2, SMURF1, SMYD1, SNAP29, SNED1, SNPH, SNRNP40, SNTB1, SNX1, SNX10, SNX18, SNX19, SNX27, SNX30, SOCS2, SOCS3, SORBS1, SOS1, SOX12, SOX13, SOX17, SOX6, SOX8, SP1, SPATA2L, SPATA6L, SPIDR, SPIRE1, SPOCK2, SPR, SPRTN, SPRY4, SPTB, SPTY2D1, SRA1, SRF, SRRD, SRRM4, SRSF1, SRXN1, SSBP4, SSR1, ST3GAL3, ST6GALNAC4, ST6GALNAC6, ST7, ST8SIA2, ST8SIA3, STAB1, STAC2, STAM2, STARD7, STARD8, STC1, STIM1, STK11IP, STK17A, STK35, STMN1, STOML1, STX1A, STX1B, STX2, STX3, STX6, STXBP4, STXBP5L, STYK1, SUFU, SULF2, SULT1C2, SUPT16H, SUPT7L, SURF4, SURF6, SUV39H1, SYBU, SYK, SYN1, SYN2, SYNC, SYNDIG1L, SYNGR1, SYNGR3, SYNPO, SYNPO2, SYNRG, SYPL2, SYT1, SYT10, SYT13, SYT14, SYT16, SYT2, SYT9, SYTL3, SZRD1, SZT2, TAB1, TAB2, TAB3, TAC3, TADA3, TAF1L, TAF4B, TAF8, TAL1, TAMALIN, TANC2, TAP2, TARDBP, TAT, TBC1D1, TBC1D13, TBC1D16, TBC1D2, TBC1D20, TBC1D2B, TBC1D32, TBL1X, TBL1Y, TBL2, TBX15, TBX19, TBXT, TC2N, TCEA1, TCF12, TCF3, TCHP, TCIM, TCL1B, TCOF1, TEAD3, TECPR2, TEF, TELO2, TENM2, TENT5C, TET3, TFAP2B, TFCP2L1, TGIF2, TGOLN2, THAP3, THAP9, THBD, THEMIS2, THSD4, THUMPD1, THY1, TIA1, TICRR, TIGAR, TIMP3, TIPRL, TLE5, TLR10, TM6SF1, TMBIM6, TMC5, TMCC3, TMED2, TMED9, TMEM106B, TMEM121B, TMEM127, TMEM132B, TMEM132D, TMEM143, TMEM184A, TMEM184B, TMEM200A, TMEM200B, TMEM213, TMEM216, TMEM229B, TMEM230, TMEM237, TMEM242, TMEM245, TMEM248, TMEM250, TMEM254, TMEM258, TMEM45B, TMEM63C, TMEM64, TMEM81, TMPRSS11A, TMTC1, TMTC3, TNFSF12-TNFSF13, TNFSF13, TNFSF8, TNKS2, TNNI1, TNNT1, TNPO1, TNPO3, TNRC6A, TNS1, TOB2, TOLLIP, TOM1L2, TOPORS, TOR1A, TOR1AIP1, TOR4A, TP53AIP1, TP53TG3, TPD52L3, TPM3, TPMT, TPRG1, TPRN, TRAF3IP2, TRAF4, TRAF5, TRAK1, TRAM2, TRARG1, TREML2, TREML4, TRHDE, TRIB2, TRIM2, TRIM25, TRIM3, TRIM35, TRIM46, TRIM48, TRIM55, TRIM58, TRIM6, TRIM62, TRMT10A, TRMT5, TRMT9B, TRPS1, TRPV1, TSC1, TSNAX, TSPAN9, TSPEAR, TSPOAP1, TTC13, TTC33, TTC38, TTYH2, TUBB, TUBB4B, TUBGCP3, TXK, TXLNA, TXNL4B, TYRO3, TYW5, UBA6, UBAP2L, UBE2G1, UBE2K, UBE2L3, UBE2O, UBE3A, UBE3B, UBN1, UBP1, UBQLN4, UBTF, UCK1, UCN2, UFD1, UFM1, UMPS, UNC119B, UNC13A, UNC45B, UNC80, UPK3B, UPRT, UROC1, USH1G, USO1, USP15, USP20, USP22, USP36, USP37, USP47, USP48, USP54, USP6, UST, UTP25, UVSSA, VAMP7, VANGL2, VAPA, VASH1, VASN, VAV2, VAX1, VCF1, VCF2, VDAC3, VEGFA, VGLL3, VGLL4, VPS13B, VPS13C, VPS18, VPS4A, VPS54, VSNL1, VSX2, VWA3A, WARS2, WASF3, WASL, WBP1, WDFY3, WDR17, WDR26, WDR36, WDR5, WDR7, WDR81, WIPF2, WNT2, WNT4, WT1, WWC2, WWOX, XCL1, XDH, XKR7, XPO4, XPO5, XYLT1, YAF2, YEATS2, YPEL1, YPEL2, YWHAB, YWHAQ, YWHAZ, YY1, ZBP1, ZBTB24, ZBTB38, ZBTB46, ZC3H12D, ZCCHC14, ZCCHC24, ZDHHC14, ZDHHC22, ZDHHC5, ZDHHC8, ZFAND4, ZFAND5, ZFP41, ZFP90, ZFYVE1, ZHX3, ZIC1, ZKSCAN2, ZMIZ1, ZMYM1, ZNF134, ZNF169, ZNF2, ZNF20, ZNF212, ZNF213, ZNF236, ZNF26, ZNF280B, ZNF280C, ZNF281, ZNF282, ZNF286A, ZNF304, ZNF319, ZNF333, ZNF354C, ZNF395, ZNF417, ZNF445, ZNF446, ZNF449, ZNF470, ZNF471, ZNF500, ZNF507, ZNF512B, ZNF516, ZNF518A, ZNF549, ZNF554, ZNF572, ZNF578, ZNF587, ZNF589, ZNF592, ZNF594, ZNF597, ZNF605, ZNF618, ZNF621, ZNF629, ZNF649, ZNF654, ZNF655, ZNF667, ZNF695, ZNF70, ZNF704, ZNF74, ZNF740, ZNF746, ZNF75D, ZNF775, ZNF787, ZNF8, ZNF81, ZNRF3, ZRANB1, ZRANB2, ZSCAN2, ZSCAN22, ZSWIM1, ZXDC, ZZZ3

Column: 1471-2148-10-346-S8.XLS-Table_S5-input_id
Caption: human miR-1302 in an attempt to explore its potential function. In the human genome, 1,**8**  Additional file 8Common target lists of PITA and TargetScan. Input_id is the common target gene symbol for genes in the target lists of PITA and TargetScan, Locus link id, symbol, gene_name, gene_stable_id are the attributes of the known genes of the input_ids in WebGestalt  Click here for file
Genes (1820): AACS, AAK1, ABCB9, ABCC1, ABHD2, ABHD4, ABI1, ABI3, ABL2, ABTB1, ACADVL, ACMSD, ACP5, ACSF3, ACSL6, ACTL8, ACVR1C, ACVR2B, ADAM10, ADAM11, ADAMDEC1, ADAMTS17, ADAMTSL4, ADARB2, ADCYAP1, ADD3, ADGRG1, ADHFE1, ADI1, ADORA1, ADPRH, AEBP2, AFDN, AFF1, AFG3L2, AGPAT3, AGPAT5, AGRN, AGTR1, AGTRAP, AGXT, AHCYL2, AKAP6, AKAP8, AKIRIN2, AKR1B10, AKT1, ALDH3A1, ALDH3A2, ALDH5A1, ALKBH1, ALOX15, ALPK3, AMER3, AMFR, ANAPC2, ANGEL1, ANGPTL6, ANKFN1, ANKFY1, ANKRD22, ANKRD23, ANKRD34A, ANKRD42, ANKRD50, ANKRD52, ANKS1A, ANKS6, ANOS1, ANTXR1, AOC3, AP1G1, AP1G2, AP1M1, AP1S1, AP3M1, AP4M1, AP4S1, APBA2, APCDD1L, APH1A, APOA4, APOBEC3F, APOF, APOL1, APOL2, APOLD1, AQP2, AQP4, AQP6, AQP8, ARF3, ARFGEF2, ARHGAP19, ARHGAP26, ARHGAP27, ARHGAP28, ARHGAP29, ARHGAP35, ARHGAP42, ARHGDIG, ARHGEF12, ARHGEF16, ARHGEF18, ARHGEF7, ARID5B, ARIH2, ARK2C, ARL17A, ARL8A, ARMC6, ARPP21, ARRB2, ARRDC4, ASB13, ASB16, ASB8, ASCC2, ASF1B, ASTN1, ATAD1, ATCAY, ATF3, ATG12, ATG16L1, ATG4D, ATG9A, ATM, ATP10B, ATP11B, ATP2B2, ATP2C1, ATP5MC3, ATP6V0A1, ATP6V1C1, ATP8A1, ATPAF1, ATRX, ATXN1, AVPR1B, AZI2, B3GALT5, B3GALT6, B4GALT1, BACE1, BAIAP2, BAK1, BAP1, BASP1, BBS7, BCL2, BCL6B, BCL7A, BCL9L, BCO2, BDH1, BEST3, BET1, BICD2, BICRAL, BID, BIN3, BLCAP, BLNK, BLOC1S6, BLTP3A, BMP8A, BNC2, BRD4, BRF1, BRWD1, BSDC1, BTBD9, BTLA, BTNL3, C1D, C1QTNF1, C1QTNF2, C1QTNF3, C1QTNF8, C2CD2L, CABLES2, CABP7, CACNA1C, CACNA1D, CACNA1E, CACNA2D2, CACNA2D4, CACNB1, CACNB2, CACNB3, CADM3, CADM4, CALB1, CALCOCO1, CALCOCO2, CALCRL, CALD1, CALHM1, CALHM2, CALM3, CALN1, CAMK2A, CAMK2G, CAMKV, CAPN3, CARD14, CARS1, CASKIN2, CASP9, CAVIN3, CAVIN4, CBFA2T2, CBL, CBLN2, CBLN3, CBX2, CBX6, CBX7, CBY1, CC2D1B, CCDC117, CCDC125, CCDC24, CCDC25, CCDC62, CCDC69, CCDC88C, CCDC97, CCL22, CCN4, CCND1, CCNF, CCNI2, CCNJL, CCPG1, CCT3, CD164, CD1E, CD207, CD28, CD302, CD4, CD47, CD5, CD6, CD79A, CD83, CD84, CD8A, CD96, CD99L2, CDC16, CDC25B, CDC40, CDC42BPA, CDC42EP2, CDC6, CDCP1, CDCP2, CDK18, CDK19, CDK3, CDK5R1, CDK6, CDKL5, CDKN1A, CDKN1C, CDKN2D, CDO1, CDON, CDR2L, CDV3, CEACAM19, CEACAM7, CEBPG, CELF2, CELSR1, CENPO, CEP170B, CEP44, CEP63, CEP97, CERS2, CERS6, CFAP65, CGNL1, CHAC1, CHD4, CHD5, CHD9, CHML, CHMP7, CHN2, CHST6, CIAO1, CILP, CIMAP1D, CKM, CLCC1, CLCN6, CLDN19, CLEC12A, CLEC16A, CLEC2D, CLEC3A, CLIC4, CLIC5, CLIP3, CLN6, CLN8, CLRN1, CLSTN1, CLSTN2, CLTC, CMPK2, CMTM3, CMTM4, CNNM1, CNOT1, CNOT4, CNOT6, CNOT6L, CNP, COL4A3, COL8A2, COPS8, COX19, CPAP, CPLX2, CPNE1, CPNE8, CPXM2, CRAMP1, CREB5, CREG1, CREG2, CRELD1, CRHR1, CRIP2, CRMP1, CRNKL1, CRY2, CRYAA, CSDC2, CSGALNACT2, CSK, CTBP2, CTDSP2, CTDSPL, CTNS, CTPS1, CTPS2, CTRL, CTSE, CTSK, CTTN, CUL4B, CUL5, CXCL16, CXCR5, CYB561A3, CYB5R3, CYLD, CYP11A1, CYP19A1, CYP1B1, CYP20A1, CYP2S1, CYSLTR2, DAB2, DAG1, DAGLB, DAPP1, DBNL, DBT, DCAF8, DCLK3, DCP2, DCUN1D3, DDA1, DDB2, DDX11, DDX51, DDX52, DDX6, DELE1, DENND11, DENND1A, DENND4C, DGCR2, DHCR24, DHX32, DHX34, DIAPH2, DIS3, DISP2, DLC1, DMBX1, DMC1, DMD, DNAI1, DNAJC16, DNAJC22, DNAJC5, DNAJC5G, DNAL1, DND1, DNM3, DOCK3, DOCK5, DPF2, DPF3, DQX1, DRC4, DROSHA, DTX1, DTX3L, DTX4, DUSP28, DUSP3, DVL1, DYNC1I1, DZIP1, E2F2, E2F3, E2F6, ECE1, EDA, EDA2R, EDEM1, EDEM3, EEF2K, EEIG1, EEPD1, EFNB1, EFNB2, EGLN3, EGR3, EI24, EID2B, EIF4E3, EIF4EBP2, EIF4H, EIF5, ELMO1, EMCN, EMD, EMILIN3, EMX2, ENDOD1, ENO2, ENPP6, ENSA, ENTPD1, ENTPD6, EP400, EPB41L1, EPB41L5, EPG5, EPHB4, EPO, ERC1, ERC2, ERGIC1, ERLIN2, ESR1, ESRRG, ETFDH, ETNK1, ETS2, ETV3L, ETV6, EXOC8, EXPH5, EXT1, EXT2, EZH1, F11R, F12, F5, FADD, FAIM2, FAM107A, FAM120C, FAM131B, FAM167A, FAM168A, FAM177A1, FAM20B, FAM78A, FAM81A, FAM86B1, FAM89B, FAM8A1, FANCA, FANCM, FARSA, FAS, FASN, FAT3, FBN1, FBXO10, FBXO11, FBXO36, FBXO41, FBXO44, FBXO45, FBXW7, FBXW8, FCER1G, FCGR2A, FCGR2B, FCGR3A, FCGR3B, FCMR, FCRL5, FCRLA, FCSK, FER1L6, FEV, FGF2, FGFR2, FGFR3, FKBP4, FKBP9, FKTN, FLCN, FLOT2, FMNL2, FMO2, FNBP1, FNBP1L, FNDC4, FOXA2, FOXA3, FOXD2, FOXD3, FOXK1, FOXP1, FOXP3, FOXP4, FRMD4B, FRMD6, FRMD8, FRMPD2, FSCN1, FSTL1, FSTL3, FTO, FUNDC2, FURIN, FUT2, FUT4, FYN, FZD5, G6PD, GABRA4, GABRA5, GABRB3, GALNT17, GALNT6, GALNT7, GANC, GAS7, GATA2, GATA4, GATA5, GATAD2B, GATB, GBP1, GBP3, GCC1, GCK, GCNT2, GCSAM, GDAP1, GFAP, GFPT2, GGA2, GGA3, GGT6, GIMAP8, GINS3, GIT2, GK2, GLB1L3, GLDN, GLI3, GLIS2, GLIS3, GLT1D1, GLUD1, GM2A, GMEB1, GMEB2, GMIP, GNAI2, GNAZ, GNB4, GNG12, GNL3L, GNPNAT1, GNS, GOLGA6A, GOLGA8A, GOLGA8B, GOLGA8G, GOLIM4, GOLPH3L, GOPC, GORASP1, GOT1, GPA33, GPATCH2, GPC4, GPD1L, GPR107, GPR153, GPR26, GPR37L1, GPR55, GPS2, GPT2, GRAMD1C, GRAMD2A, GRB2, GRIA3, GRID1, GRIK3, GRIN2B, GRINA, GRK3, GRM5, GRM6, GRM8, GRPEL2, GSG1, GSG1L, GSTCD, GSTM1, GSTM2, GTF2F1, GTF2IRD2, GTF2IRD2B, GUCY2D, GZF1, H3-3B, H6PD, HACD3, HBP1, HCAR1, HCN3, HCN4, HDAC11, HDAC3, HDAC5, HDLBP, HECA, HEG1, HELZ, HEPHL1, HEYL, HFE, HGSNAT, HIP1, HIPK2, HLA-DQB1, HM13, HMGA1, HMGB3, HNRNPA3, HNRNPAB, HOMER2, HOMER3, HOXB3, HOXB5, HOXC5, HOXD3, HPCAL4, HPS1, HRH3, HRH4, HRNR, HSP90AB1, HSPBAP1, HTR3A, HUNK, HUWE1, HYAL3, IBTK, ICA1L, ICMT, ICOSLG, IDI2, IDS, IFNGR2, IFT140, IGF1R, IGF2, IGF2BP1, IGSF1, IGSF11, IGSF9B, IKZF1, IL16, IL17RD, IL17REL, IL1RN, IL2RA, IL6R, ILF3, INPP5E, INVS, IPO9, IPPK, IQCE, IQCK, IQGAP1, IQGAP2, IRF2, ISG20L2, ISY1, ITGA6, ITGAE, ITGB3, ITGB5, ITIH5, ITM2C, IYD, JADE2, JAM3, JOSD1, JPH4, JRK, JUP, KANK4, KAT2A, KBTBD12, KCMF1, KCNA3, KCNAB2, KCNC1, KCNC4, KCNH8, KCNJ12, KCNJ15, KCNK5, KCNN1, KCNS1, KCNT1, KCTD12, KCTD21, KDELR2, KDELR3, KDM1B, KDM7A, KDR, KHNYN, KIAA1549, KIF13B, KIF1A, KIF1C, KIF5C, KIF6, KIFC1, KITLG, KLF13, KLHDC7A, KLHL21, KLHL3, KLHL4, KLHL42, KLHL6, KLK10, KLK13, KLK15, KLK2, KLK7, KLRG1, KLRK1, KPNA6, KRABD3, KREMEN1, KRR1, KRT1, KRT222, KRT4, KRT6A, KRT7, KRT72, KRT80, KRT82, KRTAP10-7, KRTAP5-6, KRTAP5-7, KRTAP9-4, KSR2, KY, L3MBTL3, LARP4, LARS2, LCE2A, LCP1, LDLRAD2, LDLRAD3, LEMD2, LGALS9, LGR4, LHFPL4, LHX6, LIAS, LIG4, LIMD1, LIMD2, LIN28A, LMBR1, LMF1, LMOD1, LONRF2, LOXL2, LOXL4, LPIN3, LPP, LRP6, LRRC10, LRRC15, LRRC27, LRRC58, LSG1, LSM2, LSM4, LTA, LUZP2, LUZP4, LY75, LY9, LYNX1, LYPD6, LZIC, LZTR1, LZTS1, MACROH2A2, MAEA, MAFB, MAFG, MAGEC2, MAGI3, MALL, MAMLD1, MAOA, MAP2K3, MAP2K4, MAP2K6, MAP3K12, MAP3K15, MAP3K2, MAP3K20, MAPK1, MAPK11, MAPK1IP1L, MAPK8IP1, MAPKAPK2, MAPKBP1, MAPT, MARK4, MAST3, MAT1A, MAZ, MBD1, MBD3, MC2R, MCAM, MCC, MCCC2, MCFD2, MCM6, MCM8, MDC1, MDGA1, MECP2, MED1, MED13, MED18, MED20, MED29, MEF2A, MEF2D, MEGF9, MEPCE, MESD, MEST, METTL16, METTL21A, METTL8, METTL9, MEX3A, MEX3C, MFAP4, MFN2, MGAT3, MGAT4A, MIEF1, MIER3, MINK1, MIOX, MKI67, MKRN2, MLPH, MLXIP, MMAB, MMP11, MMP24, MMP25, MN1, MOB3A, MOB3B, MOB3C, MOCS1, MOCS3, MON1B, MOSPD2, MPPED2, MPRIP, MRAP2, MREG, MRGPRF, MRPL24, MRPL30, MRPL35, MRPS18A, MRPS25, MRTO4, MSN, MTARC1, MTERF4, MTF1, MTHFR, MTMR11, MTMR4, MTMR8, MTX3, MXD1, MYF5, MYH14, MYH9, MYL9, MYO1A, MYO1D, MYOD1, MYOM3, MYOZ3, MYT1, N4BP1, NALF2, NANOS2, NAPA, NAPB, NAT10, NAV2, NCALD, NCAN, NCBP1, NCOA1, NCOA4, NCSTN, NDOR1, NDRG2, NDRG4, NDUFC2, NECTIN1, NEGR1, NEO1, NEURL1, NEUROD2, NEXMIF, NFAM1, NFAT5, NFIX, NFKBIE, NFX1, NHERF4, NHLH1, NHLRC1, NIBAN1, NID1, NKAIN4, NKD1, NKD2, NKX2-5, NLGN4X, NLGN4Y, NME4, NMNAT2, NMNAT3, NMT1, NNAT, NOB1, NOL10, NOL12, NOTCH1, NOTCH2, NOVA2, NPC1L1, NPEPL1, NPHS2, NPTX1, NPTXR, NR2E3, NR3C2, NRF1, NRIP1, NRIP2, NRK, NSD2, NSFL1C, NSL1, NTN1, NTRK2, NUCB1, NUDCD3, NUDT16L1, NUMB, NUTM2D, NWD1, NXPH3, NXPH4, NYNRIN, OASL, ODF2, OLFML2A, OLR1, ONECUT2, OPHN1, OPRK1, OSBP, OSBPL3, OSBPL7, OSGIN1, OSM, OTUB2, OTULIN, OXR1, OXSR1, OXTR, P2RY4, PA2G4, PACC1, PACS2, PADI4, PAG1, PAICS, PAIP1, PAIP2B, PALM2AKAP2, PAN2, PAQR7, PARN, PARVB, PAX2, PBX2, PC, PCBP4, PCDH10, PCDHA9, PCK2, PCMTD1, PCSK1, PCSK2, PCYT1A, PDAP1, PDCD1, PDCD6IP, PDE10A, PDE11A, PDE4A, PDHA1, PDK2, PDK3, PDLIM2, PDP2, PDPK1, PDS5B, PDXK, PEA15, PECR, PELI2, PER1, PEX26, PFDN1, PFKFB2, PGAP1, PGM1, PGM2L1, PGPEP1, PHB1, PHC1, PHC2, PHC3, PHF2, PHF7, PHF8, PHKA1, PHKA2, PHLDA1, PHOX2B, PI4K2A, PI4KA, PIAS3, PIK3R3, PIM3, PIN4, PISD, PITPNA, PITPNM2, PJA2, PKIG, PKM, PLA2G2F, PLA2G4F, PLAGL2, PLD2, PLEC, PLEKHA2, PLEKHA6, PLEKHA7, PLEKHB1, PLEKHF2, PLEKHG1, PLEKHG2, PLIN4, PLPBP, PLPP6, PLSCR3, PLXNA4, PML, PNMA3, PNMA8A, PNMA8B, PODN, POGLUT1, POM121, POM121C, POMT2, POPDC1, POU4F1, PPARA, PPARD, PPFIA4, PPL, PPM1D, PPM1F, PPM1H, PPME1, PPP1R10, PPP1R13B, PPP1R16B, PPP1R9A, PPP3R2, PPP6C, PPP6R1, PPTC7, PRAMEF12, PRAMEF8, PRAP1, PRCP, PRDM11, PRDM16, PRELP, PRIMA1, PRKAA2, PRKCA, PRKCE, PRKCG, PRKD1, PRMT6, PRMT8, PRPH2, PRRX1, PRTFDC1, PRUNE1, PRUNE2, PRX, PSD2, PSENEN, PSG1, PSMB9, PSMC4, PTBP3, PTCD3, PTGES2, PTGIS, PTGR3, PTGS1, PTK2B, PTPA, PTPN3, PTPRB, PTPRCAP, PTPRR, PTPRU, PUDP, PUM2, PURB, PUSL1, PVRIG, PYCR2, PYGM, PYY, QTRT2, RAB10, RAB11FIP4, RAB14, RAB15, RAB1B, RAB26, RAB29, RAB35, RAB37, RAB39B, RAB43, RAB8A, RABEP1, RABGAP1, RABGEF1, RAD23A, RAD51B, RAD9A, RAI14, RANBP10, RANGAP1, RAP1GAP2, RAPGEFL1, RAPH1, RARA, RASA4, RASGEF1A, RASL10A, RASL10B, RASSF4, RBKS, RBM15B, RBM33, RBP1, RBP5, RC3H1, RCAN3, RCC2, RCN1, RD3, RELT, REM1, RETNLB, RETREG2, REXO1, RFC1, RFNG, RFX2, RGS18, RGS7BP, RHAG, RHBDL1, RHO, RHOB, RHPN2, RIC3, RIMS1, RIMS3, RIMS4, RIPK4, RNASE4, RNF128, RNF144B, RNF180, RNF185, RNF216, RNF4, RNF44, RNF8, ROGDI, RORC, RPL28, RPL31, RPS6KA2, RPS6KA3, RRAD, RSPO2, RTL4, RTL8B, RTN3, RTN4RL1, RUFY3, RUSC1, RUSC2, S100A10, S100A7A, SALL2, SAMD12, SAMD9, SARDH, SARM1, SBK1, SBNO2, SC5D, SCAMP5, SCARA3, SCARF2, SCD, SCN2B, SCN4B, SCN5A, SCRN1, SCUBE3, SDHC, SEC14L4, SEC62, SEL1L, SELENON, SELP, SEMA3E, SEMA4A, SEMA4G, SEMA5A, SENP1, SENP5, SEPSECS, SEPTIN3, SEPTIN8, SERBP1, SERPINB5, SERTAD2, SESN2, SETD2, SEZ6, SFT2D2, SFT2D3, SGCD, SGSH, SGTA, SH3BP2, SH3GL1, SH3PXD2A, SH3TC2, SHC4, SHISA5, SHPK, SIAH2, SIGLEC10, SIN3B, SIRPA, SIRPB1, SIRT3, SIX4, SKP1, SLC10A1, SLC10A2, SLC12A6, SLC12A7, SLC12A8, SLC13A3, SLC13A5, SLC15A4, SLC16A2, SLC17A8, SLC18A1, SLC18A3, SLC19A3, SLC1A4, SLC22A12, SLC24A1, SLC24A3, SLC25A1, SLC25A10, SLC25A13, SLC25A17, SLC25A23, SLC25A42, SLC25A43, SLC26A2, SLC27A1, SLC28A1, SLC29A4, SLC2A10, SLC2A12, SLC2A2, SLC30A2, SLC30A8, SLC30A9, SLC31A1, SLC35E1, SLC35E3, SLC35F1, SLC36A4, SLC37A3, SLC38A1, SLC38A10, SLC38A12, SLC38A2, SLC39A1, SLC39A13, SLC43A3, SLC44A2, SLC4A4, SLC5A3, SLC5A7, SLC6A17, SLC7A5, SLC7A8, SLC8A2, SLC9A8, SLFN11, SLFN13, SLITRK3, SLITRK6, SLX4, SMAD2, SMAD4, SMAD5, SMAD7, SMC1A, SMG1, SMG7, SMIM43, SMTNL2, SMURF1, SMYD1, SNAP29, SNED1, SNPH, SNTB1, SNX1, SNX10, SNX18, SNX19, SNX27, SNX30, SOCS2, SOCS3, SORBS1, SOS1, SOX12, SOX13, SOX17, SOX6, SOX8, SP1, SPATA2L, SPIDR, SPIRE1, SPOCK2, SPR, SPRY4, SPTB, SPTY2D1, SRA1, SRF, SRRD, SRRM4, SRSF1, SRXN1, SSBP4, SSR1, ST3GAL3, ST6GALNAC4, ST6GALNAC6, ST7, ST8SIA2, ST8SIA3, STAB1, STAC2, STAM2, STARD7, STARD8, STC1, STIM1, STK11IP, STK17A, STK35, STMN1, STOML1, STX1A, STX1B, STX2, STX3, STX6, STXBP4, STXBP5L, STYK1, SUFU, SULF2, SULT1C2, SUPT16H, SUPT7L, SURF4, SURF6, SUV39H1, SYK, SYN1, SYN2, SYNDIG1L, SYNGR1, SYNGR3, SYNPO, SYNPO2, SYNRG, SYPL2, SYT1, SYT10, SYT13, SYT14, SYT2, SYT9, SYTL3, SZT2, TAB1, TAB2, TAB3, TAC3, TADA3, TAF4B, TAF8, TAL1, TAMALIN, TANC2, TAP2, TARDBP, TAT, TBC1D1, TBC1D13, TBC1D16, TBC1D2, TBC1D20, TBC1D2B, TBL1X, TBL1Y, TBL2, TBX15, TBX19, TBXT, TC2N, TCF12, TCF3, TCHP, TCL1B, TCOF1, TEAD3, TEF, TELO2, TENM2, TENT5C, TET3, TFAP2B, TFCP2L1, TGIF2, TGOLN2, THAP3, THAP9, THBD, THSD4, THUMPD1, THY1, TIA1, TIMP3, TIPRL, TLE5, TLR10, TM6SF1, TMC5, TMCC3, TMED2, TMEM106B, TMEM121B, TMEM127, TMEM132B, TMEM132D, TMEM143, TMEM184A, TMEM184B, TMEM200A, TMEM200B, TMEM213, TMEM216, TMEM237, TMEM45B, TMEM63C, TMEM64, TMEM81, TMPRSS11A, TMTC1, TMTC3, TNFSF13, TNFSF8, TNKS2, TNNI1, TNNT1, TNPO1, TNPO3, TNRC6A, TNS1, TOB2, TOLLIP, TOM1L2, TOPORS, TOR1A, TOR1AIP1, TP53TG3, TPD52L3, TPM3, TPMT, TPRG1, TRAF3IP2, TRAF4, TRAF5, TRAK1, TRAM2, TRARG1, TREML2, TREML4, TRHDE, TRIB2, TRIM2, TRIM25, TRIM3, TRIM35, TRIM46, TRIM48, TRIM55, TRIM58, TRIM6, TRIM62, TRMT10A, TRMT5, TRPS1, TRPV1, TSC1, TSNAX, TSPAN9, TSPOAP1, TTC13, TTC33, TTC38, TTYH2, TUBB, TUBB4B, TUBGCP3, TXK, TXLNA, TXNL4B, TYRO3, UBA6, UBAP2L, UBE2K, UBE2L3, UBE2O, UBE3A, UBE3B, UBN1, UBP1, UBQLN4, UBTF, UCK1, UCN2, UFD1, UFM1, UMPS, UNC119B, UNC13A, UNC45B, UPK3B, UPRT, UROC1, USH1G, USO1, USP15, USP20, USP22, USP36, USP37, USP47, USP48, USP54, USP6, UST, UVSSA, VAMP7, VANGL2, VAPA, VASH1, VASN, VAV2, VAX1, VCF1, VCF2, VDAC3, VEGFA, VGLL3, VGLL4, VPS13B, VPS13C, VPS18, VPS4A, VPS54, VSNL1, VSX2, VWA3A, WARS2, WASF3, WASL, WBP1, WDFY3, WDR17, WDR26, WDR36, WDR5, WDR7, WDR81, WIPF2, WNT2, WNT4, WT1, WWC2, WWOX, XCL1, XDH, XKR7, XPO4, XPO5, XYLT1, YAF2, YEATS2, YPEL1, YPEL2, YWHAB, YWHAQ, YWHAZ, YY1, ZBP1, ZBTB24, ZBTB38, ZBTB46, ZC3H12D, ZCCHC14, ZCCHC24, ZDHHC14, ZDHHC22, ZDHHC5, ZDHHC8, ZFAND4, ZFAND5, ZFP41, ZFP90, ZFYVE1, ZHX3, ZIC1, ZKSCAN2, ZMIZ1, ZMYM1, ZNF134, ZNF169, ZNF2, ZNF20, ZNF212, ZNF213, ZNF236, ZNF26, ZNF280B, ZNF280C, ZNF282, ZNF304, ZNF319, ZNF333, ZNF354C, ZNF395, ZNF417, ZNF445, ZNF446, ZNF449, ZNF470, ZNF471, ZNF500, ZNF507, ZNF512B, ZNF516, ZNF518A, ZNF549, ZNF554, ZNF572, ZNF578, ZNF587, ZNF589, ZNF592, ZNF594, ZNF597, ZNF605, ZNF618, ZNF621, ZNF629, ZNF649, ZNF654, ZNF655, ZNF667, ZNF695, ZNF70, ZNF704, ZNF74, ZNF740, ZNF746, ZNF75D, ZNF775, ZNF787, ZNF8, ZNF81, ZNRF3, ZRANB1, ZRANB2, ZSCAN2, ZSCAN22, ZSWIM1, ZXDC, ZZZ3
